Source: Rummagene, which extracts columns of genes from supplementary tables. Genes are given as human symbols even where the study used another organism, and not in the table's order.

Genes (14): CXCL8, IL10RA, IL10RB, IL12A, IL13, IL15, IL16, IL18, IL1A, IL1B, IL1R1, IL1R2, IL2, IL6R
Column: v1.xml-Table_2-GeneSymbol; v1.xml-Table_4-GeneSymbol

Genes (6): CXCL8, IL12A, IL13, IL16, IL1A, IL1B
Column: v1.xml-Table_3-GeneSymbol

Paper: PMC4475444
